Source: Rummagene, which extracts columns of genes from supplementary tables. Genes are given as human symbols even where the study used another organism, and not in the table's order.

Genes (12): ADORA1 CCR2 CCR5 CHST1 CLEC12A EMP3 KLF2 LIMD1 SEC14L2 SERPINF1 SPNS2 XCR1
Column: LSA-2019-00453_TableS11.xlsx-BaseMean_4_30_change-name

Paper: PMC6892408 (part 3 of 3)
